Source: Rummagene, which extracts columns of genes from supplementary tables. Genes are given as human symbols even where the study used another organism, and not in the table's order.

Genes (51): ACADM, ACADVL, ACSL3, ACSL4, ALDH9A1, ASAH1, CORO1A, CS, CYB5R3, DAP, DLD, DLST, EEF1A1, GANAB, GRPEL1, H2BC21, HMGB1, HSD17B11, HSP90AA1, HSP90AB1, HSP90B1, HSPA5, HSPA8, HSPA9, HSPB1, HSPD1, HSPE1, HSPH1, HYOU1, LAMTOR5, LSS, MAN2B1, MDH2, P4HB, PARK7, PDIA3, PDIA4, PLA2G4C, PLIN2, PLIN3, SDHA, SUCLG1, TCP1, TMT1A, UQCRC1, VDAC2, VIM, YWHAE, YWHAG, YWHAQ, YWHAZ
Column: KAUP_17_1886839.nxml--Protein
Caption: (AUP1) and autophagy regulation (CORO1A [coronin 1A], HMGB1) on LDs of both treatment groups (**Table 1**)  Proteins on human macrophage foam cell lipid droplets (LDs)Cholesterol EffluxDSC1PSAPLipid transportFABP4FABP5PPIAGOT2Lysosomal functionCTSB,D,L,SSLC25A5SLC25A6MYL6MYH6,7,9MYL12A,BNPC2SCARB2Neutral lipasesCES1PNPLA2LDAHFAF2Rab proteinsRAB1ARAB2ARAB5CRAB6ARAB6BRAB7ARAB10RAB11ARAB11BRAB14RAB18RAB21Stress granule regulationFUSPABPN1,C4Cellular TrafickingCOPB2CLTCANXA2CHMP4BUbiquitination machineryAUP1RPS27AUBB, UBCUBA52VCPOthersALDOAARHGDIAARHGDIBCDC42GAPDHGNB1LDHARAC2RAP1ATPD52L2VAPA

Genes (47): ALDOA, ANXA2, ARHGDIA, ARHGDIB, AUP1, CDC42, CES1, CHMP4B, CLTC, COPB2, DSC1, FABP4, FABP5, FAF2, FUS, GAPDH, GNB1, GOT2, LDAH, LDHA, MYL6, NPC2, PNPLA2, PPIA, PSAP, RAB10, RAB11A, RAB11B, RAB14, RAB18, RAB1A, RAB21, RAB2A, RAB5C, RAB6A, RAB6B, RAB7A, RAC2, RAP1A, RPS27A, SCARB2, SLC25A5, SLC25A6, TPD52L2, UBA52, VAPA, VCP
Column: KAUP_17_1886839.nxml--Protein_1

Paper: PMC8632324
